Source: Rummagene, which extracts columns of genes from supplementary tables. Genes are given as human symbols even where the study used another organism, and not in the table's order.

Genes (8): CASP10, CASP8, NLRX1, RIPK1, SIKE1, TBK1, TRADD, TRAF2
Column: viruses-08-00114.nxml--Abbr
Caption: shows a pathway based on upregulated RLR genes (Table 4A) excluding the downregulated genes. **Table 4B**  RIG-I-like receptor pathway genes downregulated during SAV-3 infection in TO-cellsNLRX1Atg5IL-8CyLDSIKETRADDTAK1NFκβTBK1TRAF2IκBCASP8CASP10RIPK1

Paper: PMC4848607
